Paper: PMC7408716
Gene lists read by software from the paper's tables and supplementary files (Rummagene). Names were converted to human gene symbols, whatever the organism studied; row order is not kept.

Column: cells-09-01579.nxml--Effector
Caption: effect was also demonstrated, although not enough for different dose indications (see Table S1). **Table 4**  Simulation of the effect that drugs, with described gender bias, have over signaling circuits (described as pathway and the final effector of the circuit). Circuits for which a GS-DSA is detected after the simulation of the drug are marked with “Y”BRAPMAPK1MYL9, PTCH1, HHIP, ACOX1, F2R AMH, ORAI1, BAD, NFKBIA NFKB1, RYR2, GRIN3A, GRIA1, CFTR, SLC9A1, ATP2B1, CACNA1C, PDE3A, ATP1B4 FXYD1, RHOA, C00165, C01245, PAK1, MLLT4, C00416, MAPK8, HCN4STAT1JUNPTCH1, SMO, PTCH1, GLI1, HHIP, CCND1, BCL2, PRKACA, GLI1 SUFU,ILKNOS3NFKB1HNF1ABCL2, BCL2L1, MYC, AOX1, GFAP, MCL1, PIM1, CCND1TNFCASP7, JUN, CEBPBMAPK14TRPM8, TRPV4STAR, HSD3B1, PLA2G4B, ACOT2, CYP19A1, HSD17B2, CYP19A1MITFTGSTAT1, ESR1, THRBAGRP, NPY, POMC, PPARGC1A, PTPN11PLIN1, LIPECYP11B2FOXO1, CCND1, NFATC1CCND1FIGFCCNA1, CSF3R, CSF2RA, CSF1RCSF1RBMP2, GLI1, HHIP, PTCH1HSPB2AKT3PRKCAMAPK8VEGFARAP1ARAC1C00416PTCH1CCNA1, SPI1FOXO3
Genes (25): AKT3, BRAP, CCND1, CSF1R, CYP11B2, FOXO3, HNF1A, HSPB2, ILK, JUN, MAPK1, MAPK14, MAPK8, MITF, NFKB1, NOS3, PRKCA, PTCH1, RAC1, RAP1A, STAT1, TG, TNF, VEGFA, VEGFD
